Paper: PMC4149833
Gene lists read by software from the paper's tables and supplementary files (Rummagene). Names were converted to human gene symbols, whatever the organism studied; row order is not kept.

Column: v1.xml-Table_1-GeneSymbol
Genes (5): BGLAP, DLX5, MSX2, RUNX2, TWIST1
